Paper: PMC12759074 (part 1 of 2)
Source: Rummagene, which extracts columns of genes from supplementary tables. Genes are given as human symbols even where the study used another organism, and not in the table's order.

Column: 44320_2025_Article_168.nxml-Table_2-Target
Genes (6): COL1A1, CD4, PAX8, CD8A, FOXP3, CD163

Column: 44320_2025_168_MOESM12_ESM.xlsx-Dataset_EV6-Gene
Genes (805): CD8A, C1S, BRD2, TMSB4X, MISP, ATP5ME, SPEF1, GON7, AGR2, EFNB2, HYDIN, RP1, TNXB, HLA-F, CCDC78, RPS12, TEKT2, RUVBL2, SERPINH1, CD247, COX17, TPI1, CD9, PDGFRB, NUDT21, RPS16, RPL36A, MYADM, LIMD2, ANXA4, RPS6, SKP1, TPT1, BIRC5, RPS19, HNRNPA3, NME5, C3, AEBP1, ARL6IP1, MTX2, TSC22D2, PLAUR, FBN1, RACK1, CFAP157, CDCA3, TNFAIP2, UBL5, CAV1, SLC44A4, TOGARAM2, ITGB2, TUBA4B, DPT, NACA, MLF1, CENPH, TSKU, STAT4, RANBP1, NFKBIA, CAPSL, RAD21, GSTM5, MT-CYB, CXCR4, TIMP1, CPM, PFN2, TSPAN6, TIMP3, RPL18, HLA-DRB1, SH3BGRL3, ALOX5AP, HMGN2, MAPRE1, CDKN1A, PERP, USP36, DTYMK, RPS17, KPNA2, SEC61G, DHCR24, COX7A1, CHST12, VCL, CRISPLD2, RPLP0, SRSF2, AHSA1, CIMAP3, RPL28, SERPINB9, TP53, MIF, BIN2, ENDOG, SLAIN2, PDGFRA, SKA2, NR2F2, TPPP3, CLDND1, PARD6B, GPX1, RPLP2, MXRA8, ABCA8, EEF1D, CCDC170, DNAJA4, CRYAB, TSC22D1, DNAH12, PLPP3, SELENOM, ARHGAP9, GPNMB, ISG15, ATP5MF, PPIA, HSP90AA1, FHL1, MT-ATP6, ITPKC, CYB5B, STK4, MORN5, CYCS, NDC80, SDC4, AR, NUSAP1, AP2S1, VMP1, RSPH1, DNAI1, IVNS1ABP, ADAM17, CTDSPL2, PTPRF, GAPDH, CYBA, P4HTM, LDLR, RPL19, CD44, ZBBX, CKS1B, STK17B, DNAH5, SRI, RPS27, EMX2, IFITM3, SYNE2, FNBP1, COL3A1, MTHFD2, YBX3, RPL15, THY1, INSR, LTBP4, LYPD1, CFAP43, BANF1, IFT46, RPL26, RPL29, CYBRD1, CAVIN3, LMNA, RPL7, CENPF, FMNL1, CLEC2B, CCNA2, SELENBP1, S100A4, WTAP, DYNLL1, HMGB2, TMEM67, C21orf58, CAPS, RPS25, CST3, PSMC3, EZH2, DNPH1, STOML3, TUBB6, ARPC2, SLC25A5, S100A6, SPEF2, ECM1, ATP5IF1, PABPC1, ISYNA1, FANCI, USP1, RPL13A, CD55, EIF3J, RPL21, KIF20B, RPL32, RPL12, DAPL1, LYAR, OLFML3, CCDC146, EMC9, RAN, PLP2, FOS, JUND, FBLN1, AMOTL2, CLU, CFL1, GDI2, IFI16, KIFC1, C1orf122, IGFBP6, ARPC5, CALD1, LDLRAD1, CD3E, HLA-A, LDHA, CEMIP2, RPL37A, TAGLN, FTH1, HLA-B, TTYH1, CNN3, GZMA, B2M, NR3C1, FXYD1, PDIA3, ECT2, RPS23, RPSA, RPS28, SPN, DYNLT1, MFAP4, DLGAP5, SPAG16, DYNLRB1, DNALI1, PTPN7, MYLK, PPA1, CTSS, PRR29, SNRPB, PPP2R5C, INMT, RPL10, HMGB1, PAIP2, PIK3R1, CARHSP1, FSTL1, IGFBP7, SERPINF1, CLDN3, PAXX, ATP1B3, SOD1, NBEAL1, WDR54, ASS1, RPS20, CAPZB, FOXJ1, GSTA3, KIF21A, EML4, MAD2L1, GDF15, RPS3A, MMP2, SPOCK2, EXOSC8, DPY30, IDH2, ARHGDIB, MCM7, ASF1B, MUC1, CCDC80, SAXO2, SORL1, METRN, RPS14, RPS24, MAPK15, RRAD, IGFBP5, S100A11, LMNB1, INTS6, TPRKB, ARID5B, SAE1, FAM174A, PFN1, FGFR1, CDKN2D, AIP, MGP, SPON2, WFDC2, RIIAD1, NICOL1, ATP5MG, MAFF, RPL7A, TENT5C, NPM1, DNAI2, IGFBP3, TAX1BP3, GSN, OGN, TSC22D3, CRISP3, MT-ND4, FEN1, ZFP36L1, HNRNPA2B1, SFRP4, ENO1, RPL17, CBX3, DYNLRB2, FCGRT, EPB41L2, ADGRE5, C6, NAMPT, TFF3, USP53, CORO1A, RPS10, LUM, TGM2, KCNRG, EPHA2, CCDC28A, SYNE1, SPAG8, THSD4, GMFG, TYMS, RPL3, COL6A2, LSM4, RRM2, SET, PRRX1, KCTD12, CLDN1, RHOC, PLAT, SMOC2, MT-ND2, EGR1, ID4, GAS6, CLDN10, DCN, NUDT1, EFHC1, MZT2B, LCP1, RPS27A, SERPINB1, ANXA1, MT-ND5, KIF22, RPL31, NEK5, RALY, RPL30, RPL38, SPARC, CCL20, TIMP2, RPL18A, RPL34, SLC12A2, RPS18, FBXO21, SERPINA5, TMPO, POSTN, EMP3, TSTD1, ALDOA, LMO4, TPX2, PBX1, RPS3, BCAM, CFAP73, CCDC17, TK1, CRIP1, ELOB, SUN2, AFDN, PRDX1, CIMAP1B, HLA-C, SLPI, EIF3H, CD82, WDR38, RAD51AP1, PBK, KIF9, RFX3, STMN1, CYP1B1, CKS2, MSN, IK, B9D1, CD63, SMC4, CRABP2, ACAP1, DDX39A, GLS, RPS2, HNRNPA1, RPL8, SPRY1, MFGE8, CFAP298, CD46, TUBA1C, C11orf96, DYDC2, NDUFA7, PAPPA, UBE2T, FUS, MORF4L2, CEBPB, LRRC23, MAGED2, RPL35, PLOD1, IFT22, CES4A, MDK, TBCA, RPS15A, TROAP, IDS, COL1A1, JPT1, SYNPO2, MNS1, RPS5, TGFB1I1, RPL13, LCK, EIF3E, SPAG17, HMGN3, LAMA4, C1R, FYB1, TYROBP, UFC1, POLR2I, HJURP, TACSTD2, PPP1CA, AKAP13, ELF3, NDN, HERPUD1, LTBP1, RARRES2, SLC2A3, RPL36, CMC2, RNASE1, APOE, TOP2A, DNAJB1, PPIH, EIF2S3, SPA17, REL, DCK, RHOB, MSLN, SRSF3, ANAPC4, LSP1, SRGN, TENT5A, CFAP126, ERICH3, FCER1G, DUT, CFAP70, SAMHD1, AXL, DPCD, WEE1, RBP1, TPM3, SPARCL1, MKI67, GSTA1, ELOC, PCLAF, JUN, RUNX3, FAM177A1, CDCA5, RPL6, PODXL, CELF2, EEF2, DCDC2B, MELK, ARMC3, RAB11FIP1, RPL24, NR4A1, PAX8, CDK1, CLIC1, RNASET2, PA2G4, MORN2, TMEM59, CALR, PRNP, PSMB10, CNN2, HSPB8, PSRC1, FAM216B, F10, PTGES3, SOX17, HSPH1, AURKB, NOP53, DNAJC9, PDK4, RPL11, RPS29, CEBPD, FABP6, NDRG2, ZFP36, STAT3, ZMYND10, SLBP, RPL23, HLA-DPA1, RAP2B, RBBP7, PRPS2, SH3BGRL, NUF2, EIF3L, SEC23A, FTL, GZMK, RACGAP1, NUDC, RPS26, RPS9, BUB3, SCGB2A1, CD48, RPL5, TXNIP, DDX21, MGST1, SOD3, TUBB4B, EBP, YPEL5, SEMA3B, PMM1, THBS1, TSPAN1, RPL22, HNRNPH1, BCL6, DLEC1, MZT1, ADAMTS4, VAMP5, PRF1, CKAP2, ATF3, ADAMTS1, AKAP9, CENPN, ALDH1A1, PAFAH1B3, ROPN1L, RBM3, PTMA, RPL27A, PRSS23, VAMP8, OSR2, RSPH9, COL18A1, SFRP1, CIB1, EFEMP1, RAC2, GGH, CLGN, MED24, GPRC5A, NR2F1, CRTAC1, RIBC1, CXCL10, RRM1, COL1A2, ESR1, SNTN, RHOG, DEK, C12orf57, DDAH2, CST6, SMS, TPM1, DRC10, ELF1, RPS8, HLA-DPB1, GNG2, DCTN3, IGFBP2, DYNC2H1, EIF4A3, CFAP53, CDHR4, TEKT1, PRDX5, ARL4C, TPM4, APOD, MYCBP, PTGDS, NUCB2, CDHR3, FAM107A, CIMIP2B, RPL27, RPS13, RPL35A, HLA-E, MT-ND3, MANF, ZFP36L2, HMGB3, PRC1, SOD2, CNN1, CAVIN1, OBP2A, SLC25A6, HMMR, UBE2C, VPS37B, SQSTM1, PSMB9, PTMS, COTL1, HMGA1, CAPG, BST2, HOPX, ARHGAP26, IMPDH2, EEF1B2, PCOLCE, NPDC1, FABP5, OVGP1, CFAP300, VIM, ANKRD66, FOSB, HLA-DRA, SPC25, ALDH1A2, AKAP14, GTSE1, GPX4, SELENOP, PTPRC, TGIF1, OAF, HOXD1, IGFBP4, FYN, SSR3, RPL14, DNAAF1, NAA50, ANXA13, EVL, RPL10A, RPS15, MYL9, CFAP45, MCL1, S100A16, CTSL, CD74, JUNB, SLC38A1, CHMP1B, PCNA, MMP7, CETN2, ARL3, AK1, SNRPD1, ZWINT, COL6A1, DUSP14, AKNA, CHMP5, CD3D, PSME2, CSRP1, HSPB6, LGALS1, RPL23A, AGR3, PHLDB1, RPS4X, SRSF7, RPA3, SARAF, LRRC46, RGCC, ZBTB20, DRC3, RHOA, TACC3, LRP1, WIPF1, TXN, ACTA2, CDC20, CFAP52, TAGLN2, MYL6B, RPLP1, TSPYL2, DNAH7, DDX24, CNOT6L, RPS21, LRG1, CCNB2, EVI2B, SELENOH, RHEB, ICAM1, CCNB1, ADIRF, LMCD1, VWA3A, FXYD3, COL6A3, MOSPD1, PGM2L1, TFPI, ANP32B, CYSTM1, RBBP6

Column: 44320_2025_168_MOESM20_ESM.xlsx-Dataset_EV14-Genes
Genes (1381): KIF2A, IFIT3, HSPB6, APOB, MAN2B1, BCKDK, IMPA2, SURF4, VAPB, ARG1, BPGM, CDH2, WDR46, ATP6V1G1, TFE3, ATP6V1B1, ANXA5, NACA, CBX7, RAC2, CNOT3, PYGM, ISG15, CD44, RPS6KA4, PSMD10, KIF1C, DAPK3, HGS, ALDH1L1, B4GALT1, NDUFV2, LMNA, COL6A6, PTMA, CAPN5, SAP18, ADCY5, PTPRF, MOCS3, RBP1, TAF4, LRG1, ABCB7, APOC2, GIPC1, CRYZL1, TPD52L2, NDUFS8, PARP1, BPNT1, LYN, IPO8, GUSB, CD36, TCP1, CSNK2A2, ATP1A1, PLD2, ARSB, TAX1BP3, CYP7B1, NDUFS4, C6, CD14, B4GALT5, F11, RBBP9, SOD3, MMP9, ATP6V1B2, MELTF, ALDH2, PPM1G, AK1, LAMP1, CUTA, POLR2M, IFIT2, HBQ1, NDUFB10, XRCC1, MYCBP2, U2SURP, KBTBD11, PFAS, SLIT3, PAM, ARPC2, ANK1, PIP5K1C, TNPO2, COX4I1, PSIP1, SNRPC, CYBB, NR3C1, HPR, GSTZ1, BAG3, FAH, ZNF185, DBT, VCAM1, ARHGEF15, PSAP, BCAT2, MMP2, AGRN, SMPD1, MTX2, PEX14, KRIT1, OGN, ICAM1, SERPINA7, TPP1, SRPRA, PIR, ALPL, FBXO21, MBD3, ALB, NDUFS5, CCDC22, KPNA3, APOA4, LDHA, CD63, COL6A3, EIF5B, SMCHD1, PDPK1, CPN1, PKM, STAU1, ZNF292, SCGB1D2, PRKRA, STK17B, XRCC5, ZFTRAF1, KHDRBS3, CHMP2A, MTA2, STX7, LGALS8, PIK3CD, SPAG7, ERLIN1, CIT, MAP4K4, VPS26A, ABCA8, F9, ATG7, CLIC2, RPN2, HSPA5, IGF2, TECPR2, CRYAB, BIN1, VAV1, CAT, GTPBP1, CSTA, ZNF207, LY75, FXYD1, RHOC, WDR91, CAST, RTCA, MAP3K6, TYMP, UQCRB, ASL, SLC25A4, POLR1G, IMPDH1, LUC7L3, SPTLC1, IL33, EEF2, USO1, CHL1, COX5A, FGA, SLIT2, PSMD12, ZBED1, LST1, TMEM129, NDUFS7, NME1, EIF2S2, SERPINF2, DDX3X, GOT1, NR2F1, PRKCSH, FLOT1, SIN3B, A2M, GTF2F2, RTN3, TOMM40, GPX1, FYB1, ANG, SBF1, HOXB6, HLA-E, PPP6R2, MYO1D, BCL2, SEC22B, ABCA1, UNC119B, MACROH2A1, PFKL, SNAP23, NOL3, RPSA, RER1, NFIB, MT-ND1, PTPN2, S100A9, FCGR1A, RPN1, GBA1, FARS2, GPAA1, ATP2A2, BTAF1, YJU2B, PGRMC1, ICAM2, PYGL, M6PR, MEX3A, ERG, MBL2, VCL, FCGR3A, H2AC7, FER, ARSA, HBD, CFI, LAMA5, ARHGEF37, IGF1R, EEF1E1, MPDZ, PGAM1, CFAP410, SERPINC1, PDHA1, PGAM2, FGG, RAB6A, DNAJC13, RPLP2, ZEB2, RNMT, CRPPA, RPS6KA5, AGA, PGM3, SART1, CTPS1, HLA-DOA, AP1G1, FLT1, C1R, ANPEP, SEC16A, UBE4B, MYO1F, C8G, CD55, AKAP10, IDE, SMNDC1, S100A6, CFB, PPIP5K2, NRP2, NPC1, ABCD4, VPS37C, ACTN4, ARHGEF11, ACADS, COX7A2, AP3D1, PLXNB2, DDAH2, PGRMC2, SLC25A5, ABHD16A, CKB, ELP1, FBP1, ARIH2, TOP1, IGF2R, OAS1, DERPC, SCO1, CREB1, PLIN3, DENR, MRPL3, CLTA, PLXNC1, BCKDHA, ADAP1, BET1, ZFPL1, MTHFD1, RGS10, HEXB, ITGB1, VPS4B, ATP5MG, WDR1, DBI, ALDH1A2, MCRIP1, PLPP3, RAB3D, EPN2, RIGI, TPM1, KALRN, RNASE3, DES, EPHX1, WFS1, TRAPPC3, EXOC5, ZSWIM8, MID1, UBXN7, MIF4GD, DNPH1, CLUH, F13B, DDX5, PHF20L1, APOA1, DARS1, CPNE3, PAK4, MT-ND4, UNC13B, PGK2, HNRNPL, ARF4, AHSG, HMGB3, SRGN, EIF4E, DRD2, TYROBP, TXNDC9, AHSA1, CEP43, DIAPH2, BUB3, AGPS, RBM47, ALDOC, CA1, JMJD7, LCP1, CTSB, PCCB, SNX2, PRPF40A, PDXK, PODXL, TSPAN9, ADAMTS4, HSP90AB1, ABLIM1, CD59, F10, ARHGAP42, THY1, OBSL1, GNG7, MAPK13, FMNL1, PDHB, HNRNPR, MPDU1, SEC24D, IDH3B, DNASE2, PMM2, P4HA1, ACOX3, EIF3F, CHUK, HLA-C, NDUFS3, JUP, SCAF4, ECM2, PPP6C, GP1BB, MYL3, STK25, URI1, H6PD, PDGFRA, NMT2, GZMA, APOE, SF3B1, CAPN2, GSDME, APOL1, PROB1, NPR2, RBFOX2, CELF2, ADH1B, APAF1, JCHAIN, DLD, TBP, H1-5, PRPF3, PEX11B, SHTN1, WASL, EGFR, ACE, APOM, ITGB3, ADGRL2, DNM1L, CDIPT, SLC2A1, DOK2, ATOX1, TGFB1I1, NFIC, B4GAT1, GP1BA, RNF40, ITGAX, IPO13, C4BPB, GLA, TRAPPC13, FUCA1, NCK2, VCAN, PIGR, TARS3, EED, GLS, NDUFB3, PFDN6, TTR, PLCG1, SVIL, NELFE, TRIM38, APOL3, INPP4B, CEACAM1, APOC3, SLC9A1, PRNP, MPO, ITIH1, ESYT2, POLR1D, MT-ND2, KIF1B, JUNB, APP, CRP, SORBS3, PGP, F12, NQO2, HSPD1, CD5L, PHF1, ELANE, SNCG, BUD23, APOC1, CRTAP, TBC1D4, GSPT1, GLUL, NDUFAB1, C4BPA, FLNB, PFDN1, ITGA2, UQCRH, LSM1, MT-ND3, AGR2, SYNCRIP, SELENOF, APBB1, GAA, C3, CDK11B, GOT2, SNAPIN, PSMD3, SPN, PROS1, PRPF4, CST3, RAB29, STX11, PDIA4, HDAC3, RXRA, PLAT, CLPX, TXN, CLDN1, LEFTY2, SNAP29, EFEMP2, ACYP1, BTF3, CLPTM1, PTPRC, POLR2D, PYGB, CTSD, RAD21, POR, PIK3C2A, SLC25A20, SNRPA, STXBP3, RASA4, KDM4B, GNAI3, STARD3NL, C1QA, MICAL2, APEH, JUND, NQO1, LBP, HMGA1, RAB4A, TOR1B, PLOD2, LMNB1, LETM1, NUP155, EI24, UTP20, RB1, LDB3, FGB, DCLK1, ITGB5, ENO2, HK1, LSM8, C2, SASH3, GAPDH, SRSF10, PGK1, MED24, ACSL3, KPNA6, ETFA, GRAP2, S1PR2, UMPS, OXSR1, PHKG2, A2ML1, ABCC9, AKR1B1, CASK, RALB, HLA-DPA1, TIMP1, CDK1, RNH1, TXNL1, ITGAL, ATP9A, DNAJC8, PLPP1, TMEM63A, ACTN1, TMEM11, HNRNPDL, ASAP2, ANXA2, TRANK1, LAMP2, PMPCB, COL5A1, COL11A1, COPE, MX2, ACTL6A, HLA-DRA, HSP90AA1, UBL4A, HERC2, TPPP, GLRX3, NAT1, ZRANB2, PRF1, PTPRA, GALT, GYS1, TOM1, GOSR1, SGCE, HLA-A, TACC1, ZW10, ACOT8, PTPN1, NRP1, GPI, LTA4H, ALDOA, UBA6, SUN1, ITGAM, MGP, AGT, HLA-DPB1, DMD, GLB1, LRP6, SRGAP2, PSMD9, SYNGR1, TH, FDX1, SORBS2, NFATC1, C11orf98, ATRN, HS6ST1, UCHL1, ARAF, NID1, POLR3A, PSMD11, RGL2, GM2A, FARP2, C1S, FDPS, POU2F1, COL4A1, PFKM, ATP6V1C1, ARID1A, CD8A, PPP1R3D, PABPC1, LRRIQ3, H1-0, ATP5PF, CD99, TGOLN2, URB1, ZZEF1, NBAS, SERPING1, ACP5, GGPS1, AZU1, CPM, DHX15, BRD1, INSR, CHD2, RNASE1, HAX1, ENSA, LIG1, TPT1, GSTM1, CNP, CAND2, CBR1, POM121C, MYL6B, UROS, EIF4G3, NDUFB1, ANXA1, DPYSL4, MYO1G, SELP, ERCC2, ABCC4, MGST3, PALM, NDUFB4, MED6, CKMT2, HNRNPA1, EMC8, TIPRL, EPCAM, PARN, MPZL1, NUCLEOLIN, HIP1, NUDT14, QDPR, PPBP, CDS2, PLEKHG3, ADH5, RO60, USP12, ARPC5, TRIM3, PDHX, SKI, HP, TULP3, DIAPH1, PPL, ITGA4, PCCA, ENO1, RPLP0, XPO1, HLA-DRB1, APOA2, SNX3, CNOT1, RPLP1, MGST1, PRPF6, CLIC1, HLA-DQB1, NDUFB2, G6PD, EIF4E2, PPP1R12B, LAMB1, COX5B, RPL7, LGALS9, CLU, ATP5PD, ZNF22, UROD, UBE2L6, CKMT1B, TRIM21, ITIH2, PDCD5, PHGDH, C5, JUN, HTATSF1, SLC25A6, CDC40, CSRP1, TLR3, UQCRQ, KLKB1, ABL1, OGA, SH3BGRL, F2, NDUFA3, TNFSF13, ALOX5AP, ERLIN2, DDX39A, DDHD2, SCAMP3, PITPNM1, NDUFA2, NEMF, OAT, PRKAB2, ISLR, HMGN4, SMC2, TOX4, PAPLN, EZR, FOLR2, PRMT3, AP1G2, SGPL1, SLC33A1, B3GAT3, CYB5A, CD3E, SERPINA6, C2CD2L, ENG, ESR1, RGS14, TIMM8A, AKR7A2, CTSA, SOD2, PSMB1, SHBG, PECAM1, BANF1, YES1, TBCA, COL4A2, POLR2C, BRAF, ORM2, ATP1B1, TK2, FABP4, APOH, SLC4A2, TF, SLC3A2, CLSTN1, DTNB, FTL, ASNS, NHERF1, PPP1R3G, NDUFB8, NDUFC2, COL1A1, PLOD3, NVL, SURF6, SPARC, ERI3, HLA-B, NDUFA7, CTSG, NPR1, NFASC, NUDT3, CA2, RPL17, HSPA8, PCNT, ANXA4, RAB5A, MSH3, SSC5D, PLCG2, ZMPSTE24, KNG1, SBNO1, HACL2, RRP9, AIP, POP7, CTSL, HSP90B1, CIAO1, MT-CO2, BCL10, POLB, CLASP2, DPM1, SNX4, EEF2K, SDCBP, CCS, MFN2, TRIO, RNASET2, CYC1, EML1, CCDC88B, CDK4, MCM3AP, XRCC6, TAPBP, MAP3K7, ANKRD17, S100A8, PZP, SERPINE2, MT-ATP6, NCF1, OGT, HPRT1, ANXA9, ACYP2, RNASEH2A, SLC16A3, STAM2, ECI2, UBTF, SERPINB7, SOD1, ITGA2B, STBD1, GGCT, SCO2, SGTA, NTN3, COL6A1, MED14, UBR5, STX16, ROCK2, CSTB, DYSF, COX7A2L, ORM1, GSR, FZD7, SRC, TUBAL3, KDM1A, GGT1, XYLB, FGF2, HMGN1, HTRA2, FBXO45, RNASE2, ATP1B2, PDGFRB, PAPSS1, ITGAV, SERPINA1, PSMC3, TFRC, TIMM23, WDHD1, POLR1C, ACOT7, ITGB6, VWA5A, PCF11, PGLS, SRM, NOP56, ZNRD2, DEGS1, MYO1C, HNRNPC, KAT7, NPM1, CD74, AGFG2, SEC31A, RANBP6, YBX3, CSF1R, HLA-DQA1, TXNDC12, IGLL5, PC, MGMT, ANXA7, ADA, STRN, NDUFS6, SPTB, A1BG, SEC24A, DDAH1, PRKAR2A, DLAT, SMARCA5, NCF2, ACADM, EFS, AIFM1, TGFB1, SPTA1, BAG2, KRAS, RECK, PPIH, PFKFB2, ZPR1, HSPA4L, CILP, EPRS1, PRPSAP2, STMN1, TOR1A, FGFR1, PRKAR1A, MATN2, ANKRD28, RALA, KPNA4, ITGA5, SNRPB, TLR2, PDE5A, ARPC1B, NEMP1, FIBP, MAP2K7, NUDT19, AKAP8, EPB42, VTN, XPOT, EIF3G, EPB41L2, DHX16, RP2, CD2BP2, ENDOD1, RPS17, APCS, STAMBP, NBN, IRF6, MYO1B, GDF11, SNRNP200, ASS1, SRPX2, MIF, MT-CO1, ITGB4, WNT11, RAP2A, FH, GNAO1, SYNGR2, SPAG9, HCLS1, FRYL, DCN, F13A1, C6orf47, DYNC1LI2, LPXN, SETD1A, BRD4, TIMM44, MMP23B, CCNK, OPA1, UBFD1, MME, DNAJA2, TPR, PRKCA, ZKSCAN1, PDLIM1, EML2, HEXIM1, ALOX12B, INPPL1, P4HB, AMBP, HIP1R, SNRPB2, FYN, PLPBP, P4HA2, TTC4, CALU, RSL1D1, PDE6D, MTHFD2, SNRPA1, CFAP99, SPTBN2, CS, ALDH1A1, PDE8A, RRAS, PES1, PRAF2, SERPINA5, CP, ARL6IP5, ATP6AP2, LTN1, CLIC3, COXFA4, DSP, PVR, SLC22A3, SLC2A3, C8A, IMPDH2, IGLL1, HMGB1, HMBS, CPD, ITGB2, PRMT5, PIK3C2B, SH3PXD2B, FOXO3, GNAI2, MANBA, AHCYL1, SLC2A4, TNRC18, ADGRL1, ASMTL, LYPLA2, SDC1, MX1, CYB5R3, AP2A2, C4A, NCK1, NUDT21, NDUFS2, CTNND1, RPS2, BCHE, LGALS1, PSMA7, RASA1, DCTN6, PHACTR2, QSOX1, SCAMP2, SLC4A1, AP5Z1, GAK, C7, TACSTD2, BCR, IFIT1, NIPSNAP2, TRAFD1, ARHGAP6, ZC3H11A, ARVCF, TPM3, CTDNEP1, MEIS1, HPX, CTSH, CFD, TM7SF2, WIZ, SRP72, NAGA, CYBA, ELN, NCOR1, EDF1, PSMD14, H1-4, VAMP5, CST4, WIPF1, NRDC, TCERG1, CFH, CYB5B, MAN1A2, PHF2, CAVIN2, HMOX1, BPI, FCN3, FABP3, EXOC3, SYF2, VWA8, SPTLC2, CAPNS1, C1QC, DFFA, PLEK, GNS, SLPI, COL6A2, GET3, NDUFA10, MEN1, HRG, ACP2, RRP8, TUBB4A, GET1, CLN5, FCHSD2, DCDC1, SERPIND1, ICMT, ARHGAP10, SSB, HAUS5, CLTB, HLA-G, DKC1, LRCH4, PLS3, HSPA6, KHNYN, PLRG1, PRKACA, CROCC2, OPLAH, CSDE1, ALOX5, IPO5, UCHL3, RPA2, SLC25A12, IKBKB, NARS1, UFL1, TGFB3, GC, CPA3, STX6, SUPT5H, PTBP3, COL5A2, TRIM27, CDH1, AQR, LDB2, PSMG1, PRPS2, HAT1, GATC, REM1, FKBP9, SCAMP1, MLYCD, ARPC3, AP3B1, NCAM1, COX6B1, APRT, PEPD, VPS26C, DNAJB6, APOD, ALAD, GPC4, TACC2, ACAA1, TIMP2, PIP, ESD, SEC24B, TOMM70, ETHE1, BCAS2, PGR, CA3, EIF2AK2, SEPTIN4, MPC2, YKT6, ATE1, GATB, CBR3, FES, SERPINA3, IPO7, UGDH, EIF3H, ERBB2, GNA14, HCK, PPP1R12A, COQ9, PHF14, PPM1B, SON, SKAP2, PDCD6, STK10, ACSL4, GMFG, LYPLA1, PCNA, HEXA, PPP3CB, HSPA12A, EPB41, EIF3J, AKR1A1, CEBPB, NFKB1, LCAT, RPL35A, SNRNP70, PAPSS2, LAMC1, COL3A1, PIK3R2, DENND4B, FTH1, HFE, PNP, ANXA6, C8B, LANCL1, PDE2A, HARS1, STS, WT1, SYNJ1, EIF3D, POLR2E, SYNM, GOLIM4, C1QB, ANXA3, CAPN1, GSTM3, DCTN3, USP19, MT-ND6, NRAS, HSBP1, MT-CYB, HSPB1, TFPI, NDUFB5, POLR1A, FPGT, PTMS, PROC, IFT56, PIAS2, IDH1, RIMOC1, GNAZ, PRKCB, GSTP1, ADAM10, MYL4, COX6C, AP2A1, ABCB1, ATP2B1, NFKBIE, LGALS3, DBH, EIF2S1, LPA, BTN3A3, GMDS, RCC1, VWF, PRORP, MAP2, CD58, ATP5F1B, ORC5
